Paper: PMC6025260
Gene lists read by software from the paper's tables and supplementary files (Rummagene). Names were converted to human gene symbols, whatever the organism studied; row order is not kept.

Column: cancers-10-00185.nxml--MMP
Caption: shown to play important roles, and of these MMPs, MMP-2 has several noted roles (**Table 1**)  Role of matrix metalloproteinases (MMPs) in bone metastatic breast cancerMMP-1MMP-2MMP-3MMP-7MMP-9MMP-13MMP-14
Genes (6): MMP13 MMP14 MMP2 MMP3 MMP7 MMP9
